Gene lists read by software from the paper's tables and supplementary files (Rummagene). Names were converted to human gene symbols, whatever the organism studied; row order is not kept.

Genes (22): RASGRP1 GLIS3 PSMD6 PAX4 SLC16A13 MAEA HMG20A PEPD VPS26A ANK1 ST6GAL1 HNF4A GRB14 TMEM163 ZFAND3 GCC1 GRK5 C2CD4A GPSM1 KCNK16 AP3S2 SGCG
Column: pone.0268826.s001.docx-0-Locus_Gene; pone.0268826.s001.docx-0-Ensemble_ID
Caption: related SNPs from a GWAS study conducted in the Asian area (S1 Table in **S1 File**)  Single nucleotide polymorphisms (SNPs) associated with type 2 diabetes in Asian populations and transcription factor enrichment (See details in the supporting information as S1 and S2 Tables, respectively).(DOCX)  Click here for additional data file

Paper: PMC9423640
